Paper: PMC5447453
Gene lists read by software from the paper's tables and supplementary files (Rummagene). Names were converted to human gene symbols, whatever the organism studied; row order is not kept.

Column: main.nxml--Unnamed_0
Caption: gene expression. The primer sequences of cytokines and transcription factors are listed as follow (**Table 1**)  Primers for cytokines and T cell-specific transcript factorsIL-6IFN-γIL-4IL-17AT-betGATA3RORγtGAPDH
Genes (6): GAPDH IL6 IL4 IL17A TBX21 GATA3
